Paper: PMC9314904
Source: Rummagene, which extracts columns of genes from supplementary tables. Genes are given as human symbols even where the study used another organism, and not in the table's order.

Column: AHG-86-207-s002.xlsx-RawData-Unnamed_8
Caption: 4×, 97.62% greater than 10×, and 96.99% greater than 20×. Variants were identified (Table **S2**)  Supplemental table 2 Variants identified in the 168 deafness gene panel  Click here for additional data file
Genes (135): TCIRG1 POLR1D HGF DIAPH3 COL11A2 TJP2 COL1A2 OPA1 MYH9 CEACAM16 NEFL STRC ATP6V0A4 GLYAT CDH23 HSPA1B PJVK MSRB3 SEC23A HSPA1L TRIOBP GRXCR1 TMPRSS4 ATP6V1E1 SIX5 SEMA3E ATP6V0D1 TNC MYO15A DIAPH1 ATP6V0D2 COL4A6 CHD7 PNPT1 MYO3A EML2 SLC19A2 LARS2 COL1A1 ATP6V1H GJB3 KRT9 MYO6 PTPRQ TECTA COCH CLRN1 TMC1 TBC1D24 ELMOD3 ATP6V1C2 MYH14 MYO7A PDZD7 ESRRB EYA1 EYA4 IL13 GRIA3 WHRN COL9A1 BSND PCDH9 MYO1C DIABLO ATP6V1G1 SALL1 EDNRB ATP6V0A1 FGFR3 HSPA1A COL4A4 ATP6V1G3 ACTG1 COL4A3 RPGR GSDME DSPP OTOA COL9A2 ALX3 TPRN CCDC50 SLC26A4 ADGRV1 ATP6V1E2 MYO1E WFS1 FXN NDRG1 TMPRSS3 PCDH15 CAT USH2A GJB2 NELL2 FOXI1 OTOG GATA3 GRHL2 SOX10 SERPINB6 FLNA PMP22 PAX3 LRTOMT ESPN ATP6V0B COL4A5 STRN3 FREM1 TMIE COL11A1 OTOGL P2RX2 MYO1A PROKR2 PTPRR LOXHD1 NF2 ATP6V1D OTOF TCOF1 LAMA3 ATP6V0A2 POU3F4 KCNQ4 KARS1 ATP6V0E2 SALL4 KCNQ1 COL2A1 ILDR1 HMX1 USH1C
